Paper: PMC4043206
Source: Rummagene, which extracts columns of genes from supplementary tables. Genes are given as human symbols even where the study used another organism, and not in the table's order.

Column: v1.xml-Table_1-Gene
Genes (24): ABCB11, AFP, APOA1, APOB, ASGR1, BMP6, CPS1, CYP1A2, CYP2A6, CYP2B6, CYP2C19, CYP2C9, CYP2D6, CYP3A4, CYP3A7, DUSP6, FGF17, FOXA2, GSTA1, KRT19, KRT8, TBX3, TTR, UGT1A1
